Paper: PMC9885109
Gene lists read by software from the paper's tables and supplementary files (Rummagene). Names were converted to human gene symbols, whatever the organism studied; row order is not kept.

Column: Table_9.xlsx-B-Unnamed_2
Caption: of analyzed phenotypic traits and chlorophyll fluorescence parameters, with corresponding identifier/abbreviation, are given in **Supplementary Table 9A**  Click here for additional data file
Genes (7): ATP5PF, F2, F3, F5, F7, F8, F9
